Paper: PMC9189387
Gene lists read by software from the paper's tables and supplementary files (Rummagene). Names were converted to human gene symbols, whatever the organism studied; row order is not kept.

Column: Table3.XLSX-Sheet1-Unnamed_5
Caption: Click here for additional data file
Genes (6): ALPK3 CYP2F1 DEFB126 FANCI MYO5B MYO7A
